Gene lists read by software from the paper's tables and supplementary files (Rummagene). Names were converted to human gene symbols, whatever the organism studied; row order is not kept.

Genes (19): OAS1 IFI6 JUND RIGI MARCKS XAF1 STAT1 MX1 NBN CMPK2 RSAD2 ISG15 FTH1 IFIT2 DDX60 IFIH1 SAMD9 IFIT3 TRIM22
Column: CTM2-11-e534-s001.xlsx-Table_S6-Table_S6_List_of_genes_identified_from_meta_analysis_of_existing_transcriptomic_datasets_for_COVID-19_samples; CTM2-11-e534-s001.xlsx-Table_S6-Unnamed_1
Caption: in 36 COVID‐19 positive Indian patients hospitalized during the first surge (Figure 1A, Table **S1**)  Table S1 : Sample metadata.Table S2 : Differential expression analysis result from DESeq2 when COVID‐19 positive samples were compared with control.Table S3 : Biotype composition table for differentially expressed genes.Table S4 : GO enrichment table for the protein coding genes that were upregulated in COVID‐19 samples.Table S5 : KEGG enrichment table for the protein coding genes that were upregulated in COVID‐19 samples.Table S6 : List of genes identified from meta analysis of existing transcriptomic datasets for COVID‐19 samples.Table S7 : GO enrichment table for the protein coding genes that were downregulated in COVID‐19 samples.Table S8 : KEGG enrichment table for the protein coding genes that were downregulated in COVID‐19 samples.Table S9 : GO enrichment analysis of the differentially expressed protein‐coding genes nearest to differentially expressed lncRNAs  Click here for additional data file

Paper: PMC8453261
